Source: Rummagene, which extracts columns of genes from supplementary tables. Genes are given as human symbols even where the study used another organism, and not in the table's order.

Genes (12): AXL, ABCB5, NANOG, SOX2, NGFR, TWIST1, MITF, L1CAM, RPL32, FN1, PRRX1, SOX9
Column: MOL2-18-2471-s008.pdf-14-Name

Genes (20): LOXL1, TNFAIP3, TGM2, SFRP1, ADAM12, AHR, PVR, COL4A1, ECM1, PLOD1, ITGAV, COPA, MMP1, SPP1, NOTCH2, HTRA1, WIPF1, CAPG, FBLN5, FUCA1
Column: MOL2-18-2471-s007.pdf-0-n_200

Genes (19): ITGB1, TNFRSF11B, BGN, QSOX1, ID2, TAGLN3, WNT5A, CD44, FBN1, FZD8, MMP14, COL4A2, NT5E, SFRP4, LOXL2, CRLF1, ECM2, ANPEP, PLOD2
Column: MOL2-18-2471-s007.pdf-0-Unnamed_0

Genes (18): SLIT2, EDIL3, RGS4, CTHRC1, TFPI2, TNFRSF12A, IGFBP2, FBN2, GADD45A, LRRC15, MMP2, APLP1, CD59, ITGB3, SGCB, COL5A1, NTM, PLOD3
Column: MOL2-18-2471-s007.pdf-0-Unnamed_1

Genes (17): EFEMP2, MMP3, AREG, TGFB1, ITGB5, SGCD, IGFBP3, FERMT2, COL5A2, TPM1, OXTR, LUM, GADD45B, RHOB, PMEPA1, CDH11, CXCL1
Column: MOL2-18-2471-s007.pdf-0-Unnamed_2

Genes (17): GAS1, MAGEE1, TPM2, CXCL12, ELN, COL5A3, PPIB, LAMA1, FGF2, MSX1, SAT1, SGCG, CDH2, BASP1, TGFBI, PCOLCE2, IGFBP4
Column: MOL2-18-2471-s007.pdf-0-Unnamed_3

Genes (17): GEM, CDH6, SLC6A8, MATN2, COL6A2, CXCL6, FLNA, LAMA2, TPM4, TGFBR3, EMP3, SCG2, BDNF, IL15, PRRX1, PDGFRB, MXRA5
Column: MOL2-18-2471-s007.pdf-0-Unnamed_4

Genes (17): PRSS22, COL6A3, SDC1, MATN3, LAMA3, COL11A1, FMOD, VCAM1, BMP1, SLIT3, IL32, MYL9, PDLIM4, GJA1, THBS1, CXCL8, ENO2
Column: MOL2-18-2471-s007.pdf-0-Unnamed_5

Genes (17): PTHLH, FAP, IL6, CADM1, SNAI2, PFN2, GLIPR1, THBS2, DAB2, LAMC1, MCM7, COL12A1, FN1, VCAN, COL7A1, SDC4, MYLK
Column: MOL2-18-2471-s007.pdf-0-Unnamed_6

Genes (17): INHBA, FOXC2, VEGFA, DCN, PLAUR, LAMC2, CALD1, FAS, THY1, COL16A1, PTX3, GPC1, NID2, COL8A2, MEST, SERPINE1, SNTB1
Column: MOL2-18-2471-s007.pdf-0-Unnamed_7

Genes (38): SPOCK1, MEST, PTX3, LAMC1, ITGB3, LAMC2, ITGB5, SGCB, TNFRSF11B, ELN, SERPINH1, CRLF1, MMP3, PCOLCE, FBLN5, BDNF, PDLIM4, FUCA1, ITGA2, FAS, FN1, MATN2, IL6, GADD45B, SNTB1, GPX7, TGFB1, TIMP1, PTHLH, TNC, LAMA3, IGFBP2, CTHRC1, COMP, SCG2, IGFBP3, QSOX1, APLP1
Column: MOL2-18-2471-s006.pdf-1-PLAUR

Genes (19): CDH2, CXCL6, BDNF, ECM2, TPM1, FBLN2, TPM2, CDH11, COL5A1, COL3A1, BASP1, BMP1, DPYSL3, SNAI2, SLIT3, NNMT, EMP3, DAB2, FBN1
Column: MOL2-18-2471-s006.pdf-9-COL6A3

Genes (57): CMKLR1, EPHB2, BMP2, IL1B, RGS16, IL36R, PLVAP, CLEC4A, MMP11, TFPI, PEG3, TNFRSF1B, VWA5A, MALL, ANO1, F13A1, TMEM100, MMP9, GUCY1A1, ALDH1A3, C3AR1, SPON1, ANKH, PRRX1, ADGRL4, CFH, LIF, HBEGF, PDCD1LG2, ITGBL1, PLAU, ACE, BTC, IGF2, LAT2, CPE, MMP10, NRP1, PECAM1, KIF5C, FLT4, F2RL1, TMEM176A, MPZL2, ITGA2, MAFB, TMEM158, IGFBP3, TMEM176B, SPARCL1, MAP7, CCND2, KLF4, PRDM1, CA2, PLAUR, NGF
Column: MOL2-18-2471-s002.pdf-0-INHBA

Genes (56): PTGS2, CXCR4, IL33, KCNN4, FCER1G, SATB1, ANGPTL4, TRAF1, ID2, PLEK2, SLPI, ENG, SCN1B, ADGRA2, CROT, TSPAN7, G0S2, MYCN, AMMECR1, GFPT2, CIDEA, ADAMDEC1, HOXD11, WNT7A, AKAP12, DOCK2, LCP1, HSD11B1, ST6GAL1, EREG, IL10RA, IKZF1, ETV1, TLR8, LY96, CCL20, NAP1L2, HKDC1, LAPTM5, GNG11, ABCB1, ARG1, TSPAN13, CBL, IRF8, GLRX, SPP1, FUCA1, SCG5, APOD, ADAM8, TSPAN1, ITGB2, SERPINA3, ADAM17, JUP
Column: MOL2-18-2471-s002.pdf-1-IL7R

Paper: PMC11459042
